Source: Rummagene, which extracts columns of genes from supplementary tables. Genes are given as human symbols even where the study used another organism, and not in the table's order.

Genes (5): FREM2, LPAR1, RSPO3, KIF5A, GPX8
Column: IANN_A_2497111_SM2048.docx-0-Symbol; IANN_A_2497111_SM2045.docx-0-Unnamed_0

Genes (10): FREM2, ADGRL1, AFAP1, GPX8, TMEM200A, LPAR1, KIF5A, TFF3, DCX, RSPO3
Column: IANN_A_2497111_SM2047.docx-0-mRNA

Paper: PMC12035923
